Paper: PMC12212537
Source: Rummagene, which extracts columns of genes from supplementary tables. Genes are given as human symbols even where the study used another organism, and not in the table's order.

Column: pone.0327317.s003.csv--Unnamed_0; pone.0327317.s004.xlsx-Sheet1-Unnamed_0; pone.0327317.s005.xlsx-Sheet1-Unnamed_0
Genes (77): AARSD1, IFI30, RBKS, HMOX2, PHOSPHO1, PRTFDC1, CD33, KIR2DL3, GGT5, CD302, RPS6KB1, KLB, CTF1, CDH17, AKT1S1, TBCB, BST2, CCL27, CLSTN1, DUSP3, ADGRB3, NDRG1, CD63, NEFL, DSG3, SRP14, IL15, LEPR, PLA2G10, FCAR, FKBP5, PFDN2, EIF4B, CERT1, ILKAP, NPM1, NAA10, PTS, FHIT, DPEP1, KIRREL2, TNFRSF13C, KIFBP, PMVK, IL32, FUT8, CARHSP1, DEFB4A, CRADD, IFNL1, WWP2, SNCG, ABHD14B, DPEP2, SFRP1, CRIP2, PSME1, FGFR2, ATP6V1F, ISLR2, CETN2, PTPN1, VSTM1, LTBP3, IL3RA, SMOC1, GPNMB, ANXA10, ADAM15, MAD1L1, CDH15, ASGR1, PAEP, CRIPTO, PPP3R1, IMPA1, PSG1
